Paper: PMC10315494
Source: Rummagene, which extracts columns of genes from supplementary tables. Genes are given as human symbols even where the study used another organism, and not in the table's order.

Column: Table_2.xlsx-Sheet1-Unnamed_1
Caption: Click here for additional data file
Genes (158): ACVR2B, ADORA2B, ALDOA, APEX2, ARID1A, ATG7, ATP7B, AURKA, AURKB, BRCA1, BTC, C1QBP, C1S, CASP1, CBLL1, CCNH, CD1C, CD44, CDK1, CDKN1A, CEP55, CFP, CHAC2, CHEK1, CHPT1, CKS2, CLEC10A, CLN3, CMA1, CPA3, CPT1A, CTSD, CTSG, CTSL, CXCR3, DDX39B, DGKA, DHRS3, DLX2, DNM1, DUSP9, EDN3, EFNA3, EIF4EBP1, EIF4G3, ENO1, ESPN, EVX1, EXO1, FBN2, GABRA3, GCLM, GCSH, GNB2, GPR19, GPT2, GPX5, GREM2, GSDMC, GSS, GSTK1, HAS2, HELLS, HLF, HSF1, HSPA8, IGF1, IL17B, IL18, IL1R1, IL6R, ISCU, ITGA10, ITGA3, ITGB3, ITGB5, ITGB7, JRK, KIF15, KRT6A, LHX9, LIPT1, LRRC17, MAD2L1, MAP1LC3C, MEDAG, MEX3A, MSH6, MUC1, MYBL2, MYH11, MYOC, NCOA4, NCOA6, NFYA, NLRP2, NMI, NNAT, NOX5, NRXN1, NUDT12, OIP5, P2RX7, P2RY13, PAK3, PARP1, PBK, PC, PGD, PGK1, PLCG1, PLCG2, PLIN2, PODXL2, PPP2R2B, PRC1, PRKAR2A, PRKCB, PRP4K, PRSS35, PXDN, PYCARD, PYGB, RAC3, RAD54L, RBM15, RFLNB, RPL8, S100A2, S100A9, SCUBE3, SERPINE1, SERPING1, SFXN1, SLC25A28, SLC26A7, SLC2A1, SLC48A1, SLC4A7, TACR1, TARDBP, TBXA2R, TERT, TK1, TLE1, TMEM74, TNF, TNFSF14, TPSG1, TRIP13, TSPAN7, TTC3, UBE2T, VAMP3, WDR4, WIPI1, XPA, ZC3HAV1L

Column: Table_1.xlsx-Sheet1-Unnamed_3
Caption: genes in 15 pathways (20). A detailed list of ROS pathways is provided in **Table S1**  Click here for additional data file
Genes (7): ENDOG, HDAC6, PARK7, PPARGC1A, RNF41, TLR6, TRAP1

Column: Table_1.xlsx-Sheet1-Unnamed_4
Caption: genes in 15 pathways (20). A detailed list of ROS pathways is provided in **Table S1**  Click here for additional data file
Genes (9): CDKN1A, CTNS, FOXO3, IL18BP, POLG2, RACK1, STK25, TLR6, TRAP1

Column: Table_1.xlsx-Sheet1-Unnamed_5
Caption: genes in 15 pathways (20). A detailed list of ROS pathways is provided in **Table S1**  Click here for additional data file
Genes (9): ABCD1, ABL1, PARK7, PARP1, PDCD10, PPIF, RACK1, RNF41, TLR6

Column: Table_1.xlsx-Sheet1-Unnamed_6
Caption: genes in 15 pathways (20). A detailed list of ROS pathways is provided in **Table S1**  Click here for additional data file
Genes (10): ABCB7, CLCN3, COQ7, CRYAB, DNA2, FBLN5, FOXP1, LRRK2, PARK7, TRAP1

Column: Table_1.xlsx-Sheet1-Unnamed_7
Caption: genes in 15 pathways (20). A detailed list of ROS pathways is provided in **Table S1**  Click here for additional data file
Genes (10): ABCD2, CDKN1A, CLCN3, CTNS, CYBA, DHRS4, ENDOG, NET1, PARK7, TYMP

Column: Table_1.xlsx-Sheet1-Unnamed_8
Caption: genes in 15 pathways (20). A detailed list of ROS pathways is provided in **Table S1**  Click here for additional data file
Genes (11): ABCD1, CTNS, FLCN, FOXO3, FYN, GPR37, LOC102724560, LRRK2, RIPK3, SIGMAR1, TLR6

Column: Table_1.xlsx-Sheet1-Unnamed_9
Caption: genes in 15 pathways (20). A detailed list of ROS pathways is provided in **Table S1**  Click here for additional data file
Genes (12): ABCB7, ABL1, CYBA, FBLN5, HGF, KLF2, MPV17L, PARK7, PAWR, PRIMPOL, SESN3, TLR6

Column: Table_1.xlsx-Sheet1-Unnamed_10
Caption: genes in 15 pathways (20). A detailed list of ROS pathways is provided in **Table S1**  Click here for additional data file
Genes (13): ABCD2, CLCN3, CYBB, DHFR, ENDOG, GRIN1, HGF, IL10, INS, PIKFYVE, PRG3, RACK1, RIPK1

Column: Table_1.xlsx-Sheet1-Unnamed_11
Caption: genes in 15 pathways (20). A detailed list of ROS pathways is provided in **Table S1**  Click here for additional data file
Genes (11): ABCD1, CRP, CYP1A1, DUOXA2, ENDOG, FBLN5, NOXA1, RHOA, SIRT2, STK25, STOX1

Column: Table_1.xlsx-Sheet1-Unnamed_12
Caption: genes in 15 pathways (20). A detailed list of ROS pathways is provided in **Table S1**  Click here for additional data file
Genes (9): ABCB7, CYP1A2, DHRS4, FBLN5, FOXO3, PRDX4, ROMO1, SIRT5, SLC25A4

Column: Table_1.xlsx-Sheet1-Unnamed_13
Caption: genes in 15 pathways (20). A detailed list of ROS pathways is provided in **Table S1**  Click here for additional data file
Genes (10): ABCD2, CAMKK2, FYN, HEBP2, MAPK14, MMP8, PIKFYVE, RIPK3, STOML2, TXNRD2

Column: Table_1.xlsx-Sheet1-Unnamed_14
Caption: genes in 15 pathways (20). A detailed list of ROS pathways is provided in **Table S1**  Click here for additional data file
Genes (13): ABCD1, ABL1, CYBA, FOXO3, G6PD, LIG3, MET, MT-CO2, NDUFC2, NOXA1, PARK7, PRDX3, TXNIP

Column: Table_1.xlsx-Sheet1-Unnamed_15
Caption: genes in 15 pathways (20). A detailed list of ROS pathways is provided in **Table S1**  Click here for additional data file
Genes (13): ABCB7, ALOX5, CAMKK2, CYP1B1, DDR2, DHRS4, GCH1, MEF2A, MPV17L, PLCG2, PPARA, RIPK3, TUSC2

Column: Table_1.xlsx-Sheet1-Unnamed_16
Caption: genes in 15 pathways (20). A detailed list of ROS pathways is provided in **Table S1**  Click here for additional data file
Genes (13): AATF, ABCD2, ADGRB1, AKR1C1, CLCN3, FOXP1, FYN, MET, MPV17, PJVK, PRDX3, SLC30A10, ZNF277

Column: Table_1.xlsx-Sheet1-Unnamed_17
Caption: genes in 15 pathways (20). A detailed list of ROS pathways is provided in **Table S1**  Click here for additional data file
Genes (12): FOXO3, GADD45A, MPV17L, NFE2L2, NOXO1, OPA1, PAWR, PDCD10, RAB27A, RIPK3, SESN1, SLC18A2

Column: Table_1.xlsx-Sheet1-Unnamed_18
Caption: genes in 15 pathways (20). A detailed list of ROS pathways is provided in **Table S1**  Click here for additional data file
Genes (11): AGT, ALOX5, CRP, DDR2, HIF1A, PARK7, PINK1, RRM2B, SLC5A3, TREX1, ZNF277

Column: Table_1.xlsx-Sheet1-Unnamed_19
Caption: genes in 15 pathways (20). A detailed list of ROS pathways is provided in **Table S1**  Click here for additional data file
Genes (13): AGTR1, COA8, FYN, GPR37, GRIN1, HK2, PARK7, PDCD10, PDE8A, POLG, ROMO1, SOD2, TUSC2

Column: Table_1.xlsx-Sheet1-Unnamed_20
Caption: genes in 15 pathways (20). A detailed list of ROS pathways is provided in **Table S1**  Click here for additional data file
Genes (13): CFLAR, CHUK, CLCN3, CRYAB, F2, HGF, HP, INS, MPV17L, PYCR1, SLC25A36, TLR4, TREX1

Column: Table_1.xlsx-Sheet1-Unnamed_21
Caption: genes in 15 pathways (20). A detailed list of ROS pathways is provided in **Table S1**  Click here for additional data file
Genes (12): AGAP3, ARG2, F2RL1, IL10, INS, LRRK2, MAPK14, PAGE4, PARK7, PINK1, TWNK, ZNF205

Column: Table_1.xlsx-Sheet1-Unnamed_22
Caption: genes in 15 pathways (20). A detailed list of ROS pathways is provided in **Table S1**  Click here for additional data file
Genes (10): CHUK, CTNS, DUOXA1, GRIN1, LRRK2, NOXO1, PTK2B, RHOA, RRM1, TXN

Column: Table_1.xlsx-Sheet1-Unnamed_23
Caption: genes in 15 pathways (20). A detailed list of ROS pathways is provided in **Table S1**  Click here for additional data file
Genes (10): AGAP3, CD36, CYBA, DUOXA2, FOXO3, INS, METTL4, NR4A3, PPARGC1B, PXDNL

Column: Table_1.xlsx-Sheet1-Unnamed_24
Caption: genes in 15 pathways (20). A detailed list of ROS pathways is provided in **Table S1**  Click here for additional data file
Genes (8): ARG2, CRP, CYP1B1, FPR2, GPR37L1, LRRK2, ROMO1, SSBP1

Column: Table_1.xlsx-Sheet1-Unnamed_25
Caption: genes in 15 pathways (20). A detailed list of ROS pathways is provided in **Table S1**  Click here for additional data file
Genes (8): AKR1C1, GNAI2, MMP3, PLK3, RHOA, ROMO1, SIRPA, TOP3A

Column: Table_1.xlsx-Sheet1-Unnamed_26
Caption: genes in 15 pathways (20). A detailed list of ROS pathways is provided in **Table S1**  Click here for additional data file
Genes (8): COL1A1, CRYAB, CRYGD, DUOXA2, GADD45A, GNAI3, PLIN5, TP53

Column: Table_1.xlsx-Sheet1-Unnamed_27
Caption: genes in 15 pathways (20). A detailed list of ROS pathways is provided in **Table S1**  Click here for additional data file
Genes (7): CYP1B1, DHFR, MAPK14, MMP8, MT3, PPARGC1B, TEFM

Column: Table_1.xlsx-Sheet1-Unnamed_28
Caption: genes in 15 pathways (20). A detailed list of ROS pathways is provided in **Table S1**  Click here for additional data file
Genes (9): AGT, CCN2, CRK, DHFR, GRB2, MET, MT-CO2, NDUFC2, PIF1

Column: Table_1.xlsx-Sheet1-Unnamed_29
Caption: genes in 15 pathways (20). A detailed list of ROS pathways is provided in **Table S1**  Click here for additional data file
Genes (9): AGTR1, CTNS, GRIN1, NDUFC2, NFE2L2, NQO1, PRKN, ROMO1, SESN2

Column: Table_1.xlsx-Sheet1-Unnamed_30
Caption: genes in 15 pathways (20). A detailed list of ROS pathways is provided in **Table S1**  Click here for additional data file
Genes (10): DDR2, ECT2, GSTP1, MAOB, PAX2, PIKFYVE, PLCG2, SIRPA, SLC25A33, TAFA4

Column: Table_1.xlsx-Sheet1-Unnamed_31
Caption: genes in 15 pathways (20). A detailed list of ROS pathways is provided in **Table S1**  Click here for additional data file
Genes (10): ACP5, CRYAB, CYBA, DNAJA3, EDN1, F2, ITGAM, MMP8, PAWR, PPARA

Column: Table_1.xlsx-Sheet1-Unnamed_32
Caption: genes in 15 pathways (20). A detailed list of ROS pathways is provided in **Table S1**  Click here for additional data file
Genes (10): ABCD1, CRYGD, CYBB, EGFR, ITGB2, MGME1, MPO, PDE8A, PON3, SLC30A10

Column: Table_1.xlsx-Sheet1-Unnamed_33
Caption: genes in 15 pathways (20). A detailed list of ROS pathways is provided in **Table S1**  Click here for additional data file
Genes (10): CYP1A1, ENDOG, F2RL1, LEP, LONP1, MT-CO2, PPARA, SESN3, SPHK2, STK26

Column: Table_1.xlsx-Sheet1-Unnamed_34
Caption: genes in 15 pathways (20). A detailed list of ROS pathways is provided in **Table S1**  Click here for additional data file
Genes (9): ADGRB1, AKT1, CYP1A2, CYP1B1, DHFR, DUOXA2, NDUFC2, PTK2B, SLC30A10

Column: Table_1.xlsx-Sheet1-Unnamed_35
Caption: genes in 15 pathways (20). A detailed list of ROS pathways is provided in **Table S1**  Click here for additional data file
Genes (8): ABCB7, CYP1B1, CYP2E1, DUOX2, ERN1, PYCR1, RAB27A, TIGAR

Column: Table_1.xlsx-Sheet1-Unnamed_36
Caption: genes in 15 pathways (20). A detailed list of ROS pathways is provided in **Table S1**  Click here for additional data file
Genes (9): ABCD2, AKR1C1, BCL2, DHFR, EZH2, MAPT, NOX4, PINK1, SLC5A3

Column: Table_1.xlsx-Sheet1-Unnamed_37
Caption: genes in 15 pathways (20). A detailed list of ROS pathways is provided in **Table S1**  Click here for additional data file
Genes (9): ACOX1, BCR, BMP7, FABP1, GADD45A, MMP8, NQO1, SIRT2, SLC18A2

Column: Table_1.xlsx-Sheet1-Unnamed_38
Caption: genes in 15 pathways (20). A detailed list of ROS pathways is provided in **Table S1**  Click here for additional data file
Genes (9): DHFR, ECT2, FANCC, FOXM1, MT-CO2, PINK1, PLCG2, SNCA, TXN

Column: Table_1.xlsx-Sheet1-Unnamed_39
Caption: genes in 15 pathways (20). A detailed list of ROS pathways is provided in **Table S1**  Click here for additional data file
Genes (9): DUOX1, EDN1, FER, FOXO1, NFE2L2, NQO1, NR4A3, SLC18A2, SOD2

Column: Table_1.xlsx-Sheet1-Unnamed_40
Caption: genes in 15 pathways (20). A detailed list of ROS pathways is provided in **Table S1**  Click here for additional data file
Genes (8): BNIP3, DCXR, DRD5, EGFR, FOXO3, PPARA, SESN2, SETX

Column: Table_1.xlsx-Sheet1-Unnamed_41
Caption: genes in 15 pathways (20). A detailed list of ROS pathways is provided in **Table S1**  Click here for additional data file
Genes (9): AGT, BRCA1, ENDOG, FOXO3, PDGFB, RIPK1, SIRT5, SLC30A10, TLR4

Column: Table_1.xlsx-Sheet1-Unnamed_42
Caption: genes in 15 pathways (20). A detailed list of ROS pathways is provided in **Table S1**  Click here for additional data file
Genes (8): AGTR1, AKT1, FPR2, GPR37L1, INAVA, KDM6B, PDGFRB, UCP1

Column: Table_1.xlsx-Sheet1-Unnamed_43
Caption: genes in 15 pathways (20). A detailed list of ROS pathways is provided in **Table S1**  Click here for additional data file
Genes (9): ALOX5, CD36, EDN1, ERCC6, PLCG2, SIRT1, SPHK2, TFAP2A, ZNF205

Column: Table_1.xlsx-Sheet1-Unnamed_44
Caption: genes in 15 pathways (20). A detailed list of ROS pathways is provided in **Table S1**  Click here for additional data file
Genes (8): ADGRB1, ERN1, FOS, FYN, PID1, PIKFYVE, SLC25A33, TP53

Column: Table_1.xlsx-Sheet1-Unnamed_45
Caption: genes in 15 pathways (20). A detailed list of ROS pathways is provided in **Table S1**  Click here for additional data file
Genes (8): COA8, EZH2, F2, FXN, G6PD, PRKCD, RAB27A, VDAC1

Column: Table_1.xlsx-Sheet1-Unnamed_46
Caption: genes in 15 pathways (20). A detailed list of ROS pathways is provided in **Table S1**  Click here for additional data file
Genes (8): ABCD1, ABL1, CD177, CFLAR, COA8, FABP1, MPV17L, SLC5A3

Column: Table_1.xlsx-Sheet1-Unnamed_47
Caption: genes in 15 pathways (20). A detailed list of ROS pathways is provided in **Table S1**  Click here for additional data file
Genes (8): ADGRB1, BECN1, CCN6, F2RL1, FANCC, FYN, GCH1, NCF1

Column: Table_1.xlsx-Sheet1-Unnamed_48
Caption: genes in 15 pathways (20). A detailed list of ROS pathways is provided in **Table S1**  Click here for additional data file
Genes (8): AATF, CFLAR, DUOXA1, FANCC, PRDX5, PTK2B, RAB27A, SLC18A2

Column: Table_1.xlsx-Sheet1-Unnamed_49
Caption: genes in 15 pathways (20). A detailed list of ROS pathways is provided in **Table S1**  Click here for additional data file
Genes (8): ACE2, ATG5, CD36, FER, GCH1, GNAI2, PTK2B, SNCA

Column: Table_1.xlsx-Sheet1-Unnamed_50
Caption: genes in 15 pathways (20). A detailed list of ROS pathways is provided in **Table S1**  Click here for additional data file
Genes (7): ABCB7, CLEC7A, FKBP1B, FOXP1, GNAI3, PAGE4, SOD1

Column: Table_1.xlsx-Sheet1-Unnamed_52
Caption: genes in 15 pathways (20). A detailed list of ROS pathways is provided in **Table S1**  Click here for additional data file
Genes (5): FOXO3, GPR37, GRB2, PLA2R1, SNCA

Column: Table_1.xlsx-Sheet1-Unnamed_53
Caption: genes in 15 pathways (20). A detailed list of ROS pathways is provided in **Table S1**  Click here for additional data file
Genes (6): ANXA1, GRIN1, KDM6B, SIRT2, SOD1, TLR4

Column: Table_1.xlsx-Sheet1-Unnamed_54
Caption: genes in 15 pathways (20). A detailed list of ROS pathways is provided in **Table S1**  Click here for additional data file
Genes (6): FOXM1, GSTP1, HDAC2, SIRT1, SOD2, UCP1

Column: Table_1.xlsx-Sheet1-Unnamed_55
Caption: genes in 15 pathways (20). A detailed list of ROS pathways is provided in **Table S1**  Click here for additional data file
Genes (6): FOS, FOXO1, HGF, HIF1A, SYK, ZNF205

Column: Table_1.xlsx-Sheet1-Unnamed_56
Caption: genes in 15 pathways (20). A detailed list of ROS pathways is provided in **Table S1**  Click here for additional data file
Genes (6): APEX1, FOXO3, HEBP2, HK2, SLC25A33, TGFB1

Column: Table_1.xlsx-Sheet1-Unnamed_57
Caption: genes in 15 pathways (20). A detailed list of ROS pathways is provided in **Table S1**  Click here for additional data file
Genes (6): COA8, FXN, HP, HSF1, SIRT5, TGFBR2

Column: Table_1.xlsx-Sheet1-Unnamed_58
Caption: genes in 15 pathways (20). A detailed list of ROS pathways is provided in **Table S1**  Click here for additional data file
Genes (6): ABL1, APOA4, BIRC2, GBF1, NNT, THBS1

Column: Table_1.xlsx-Sheet1-Unnamed_59
Caption: genes in 15 pathways (20). A detailed list of ROS pathways is provided in **Table S1**  Click here for additional data file
Genes (6): CFLAR, FPR2, FYN, IL6, INS, TSPO

Column: Table_1.xlsx-Sheet1-Unnamed_60
Caption: genes in 15 pathways (20). A detailed list of ROS pathways is provided in **Table S1**  Click here for additional data file
Genes (6): ALOX12, AQP1, CCN6, ITGAM, PRDX5, TLR4

Column: Table_1.xlsx-Sheet1-Unnamed_61
Caption: genes in 15 pathways (20). A detailed list of ROS pathways is provided in **Table S1**  Click here for additional data file
Genes (6): ALOX5, DUOXA1, GCH1, IL10, ITGB2, TP53

Column: Table_1.xlsx-Sheet1-Unnamed_62
Caption: genes in 15 pathways (20). A detailed list of ROS pathways is provided in **Table S1**  Click here for additional data file
Genes (6): ACOD1, CD36, EIF6, FOXP1, FYN, JUN

Column: Table_1.xlsx-Sheet1-Unnamed_63
Caption: genes in 15 pathways (20). A detailed list of ROS pathways is provided in **Table S1**  Click here for additional data file
Genes (6): ARF4, ERCC6L2, IFI6, PAGE4, SESN1, TYROBP

Column: Table_1.xlsx-Sheet1-Unnamed_65
Caption: genes in 15 pathways (20). A detailed list of ROS pathways is provided in **Table S1**  Click here for additional data file
Genes (5): GPR37, MPV17L, RHOA, RHOB, ZNF205
